Paper: PMC8209169
Gene lists read by software from the paper's tables and supplementary files (Rummagene). Names were converted to human gene symbols, whatever the organism studied; row order is not kept.

Column: bsr-41-bsr20203520.nxml--Gene_name
Caption: potential DN-related targets more stably bound to salvianolic acid B than to tanshinone IIA (**Table 3**)  Docking scores of targets with tanshinone IIA and salvianolic acid B (kcal.mol–1)MMP2EDN1RELANOS3JUNAKT1BCL2TNFMAPK14NOS2CASP3VEGFAIL6MAPK1STAT3ICAM1
Genes (64): INSR, IL10, MAPK14, NOS2, NR1H3, TNF, CASP7, PTPN11, CD40LG, GLO1, CASP9, PTGS1, PTPN2, MAPK1, MMP12, AKR1B1, PPARG, NR1I2, SLC2A4, HMOX1, CD38, IL6, FASN, PARP1, NOX4, MMP1, ITGB3, EGFR, PIK3CG, MDM2, XDH, HTR2A, PRSS1, CYP19A1, IFNG, JUN, MMP2, TP53, RELA, VEGFA, F10, IL4, NOS3, AKT1, SYK, MMP9, EDN1, STAT3, CDKN1A, PTPN6, DPP4, GSTP1, CASP3, ARG1, IL2, ALOX12, BCL2, NR3C2, ESR1, PTGS2, ICAM1, ITGA2B, ADORA1, EDNRA

Column: bsr-41-bsr20203520.nxml--Target_name
Genes (16): BCL2, MMP2, NOS2, CASP3, JUN, RELA, EDN1, NOS3, MAPK14, AKT1, VEGFA, ICAM1, IL6, MAPK1, TNF, STAT3
